Paper: PMC12128536
Source: Rummagene, which extracts columns of genes from supplementary tables. Genes are given as human symbols even where the study used another organism, and not in the table's order.

Column: 12958_2025_Article_1420.nxml-Table_1-Gene
Genes (9): BCL2, MMP9, CASP3, GAPDH, BAX, PTEN, ITGB3, MMP2, AKT1
